Paper: PMC7672634
Gene lists read by software from the paper's tables and supplementary files (Rummagene). Names were converted to human gene symbols, whatever the organism studied; row order is not kept.

Column: ijms-21-08336.nxml--Gene_Symbol
Caption: levels of FGF9, FGF18, FGFR2 and FGFR3 were significantly reduced in the cordycepin-treated group (**Table 1**)  The fold change of the mRNA levels of FGFs and FGFRs regulated by cordycepin vs. control at 3 hours of treatment in MA-10 cellsLog2 (ratio)FGF9FGF18FGFR1FGFR2FGFR3FGFR4
Genes (6): FGF18 FGF9 FGFR1 FGFR2 FGFR3 FGFR4
